Paper: PMC7338984
Source: Rummagene, which extracts columns of genes from supplementary tables. Genes are given as human symbols even where the study used another organism, and not in the table's order.

Column: BMRI2020-8962090.nxml--mRNA
Caption: networks, 6 immune or hematopoietic disease-related DEmRNAs and their paired DElncRNAs are listed in **Table 2**  Six immune- or hematopoietic-related DElncRNA-DEmRNA pairsDHRS9HRH4PDGFAGFI1BIDO1SEMA7A
Genes (6): IDO1, HRH4, DHRS9, PDGFA, GFI1B, SEMA7A
